Gene lists read by software from the paper's tables and supplementary files (Rummagene). Names were converted to human gene symbols, whatever the organism studied; row order is not kept.

Genes (217): SIL1, TFEB, NAV1, EVL, SPIRE2, LTB4R2, IGFBP7, TTC27, GAL3ST4, FANCA, SCD5, ITGB1, FAM20B, WDR64, TRMT11, HIF1AN, KRT26, CIDEB, CNPY4, TSR1, DTD1, EXO1, PDZD7, KMT5A, OXTR, ABL2, PRKCE, NOP14, CABLES1, COG2, SNRPB, NOP9, SGSM2, HSD11B1L, THAP9, COPS6, MBLAC1, VPS13C, GPC2, RNPEP, RILPL2, SNX24, KRT27, HPSE2, B3GNT4, KCTD14, CCR3, KMO, KRT25, NAMPT, CDK6, DEF8, TUBGCP6, SGK2, HPS1, DZANK1, RIOK1, MAPK11, UBE2N, PKP3, KCNT2, RBBP9, TMC2, NME6, CAV3, WDR3, VWA3B, GLYATL3, HDAC10, SEC31A, CACNA1C, PTGER2, MKNK2, ZNF3, SPG21, ATRNL1, ANO9, TOR3A, JPH3, SRPRB, MCM7, PKIA, MIB1, CLGN, PRDM6, SDR39U1, SLF2, IFNLR1, NFATC4, LIN54, DOT1L, NUDT4, THRSP, PRICKLE4, IFITM5, SPINK8, BCL7A, MED23, PGC, DHRS1, MUC2, STIM1, PYROXD2, RAD18, LRRC43, SLC24A4, SRGAP3, SMG6, TINF2, UBQLN3, ADAM21, NOP56, MOV10L1, ITGA9, NDUFC2, NEDD8, SFTPB, MLXIP, LMOD1, STK3, SNRNP35, TAF6, HDAC9, MMUT, CHML, FLT4, LTBP1, NUP58, LONP1, MOB3A, CFH, CTNNA1, STXBP5L, DRC4, HINT3, SCOC, IL7, GMPR2, PGGHG, ST8SIA6, SSR1, FRS3, FCHSD2, ANKDD1A, MAPK12, POLR2B, SH3BP2, RIPK3, PRDM8, SRR, LZTS2, ZC2HC1A, SFXN3, SATB1, KCTD21, KLHL1, STAG3, ROCK2, CATSPERD, SPAG17, TGM1, ATP8A2, IDH3B, NCOA7, TCF25, POLR3F, KRT24, TFRC, ADD1, ALG8, HMGCR, SEC23B, INTS4, SEMA4G, SLC75A1, MGAT4C, RPL36, SAFB, PARVA, PPP6R2, BABAM2, LTB4R, CBLN3, PPIC, DIABLO, IPO9, CERT1, CAGE1, ROCK1, SF3A2, KRT10, SBNO1, IQCK, IL22RA1, ADCY4, NOA1, KHNYN, RAB6B, DUS3L, CENPQ, RILPL1, FH, AGT, AP3D1, NYNRIN, PANX2, MTMR6, TGM6, JSRP1, TRABD, PLEKHJ1, SIGIRR, MYOM3, HTT, FGF5, TIMM17A, DBNDD1
Column: 41598_2017_15516_MOESM8_ESM.xlsx-Sheet1-Gene_name
Caption: Supplementary Dataset 7

Paper: PMC5680388
